Paper: PMC9254016 (part 1 of 3)
Gene lists read by software from the paper's tables and supplementary files (Rummagene). Names were converted to human gene symbols, whatever the organism studied; row order is not kept.

Column: mmc12.xlsx-Sheet1-Unnamed_1
Caption: To understand the origin of oncogenesis, enrichment analysis of cancer gene signatures (**Table S11**)  Table S11. Cancer gene signatures, related to Figure 4
Genes (13): ACKR3, ACVRL1, ADK, AEBP1, AFMID, ANLN, BGN, BRCA1, G6PC1, GRB2, PLIN2, RAD52, SDS

Column: mmc12.xlsx-Sheet1-Unnamed_2
Caption: To understand the origin of oncogenesis, enrichment analysis of cancer gene signatures (**Table S11**)  Table S11. Cancer gene signatures, related to Figure 4
Genes (12): ADM, AFP, AKR1B1, ANP32E, BAX, CDH11, GAMT, JAG1, MDH2, MRE11, PADI2, POLR2J

Column: mmc12.xlsx-Sheet1-Unnamed_3
Caption: To understand the origin of oncogenesis, enrichment analysis of cancer gene signatures (**Table S11**)  Table S11. Cancer gene signatures, related to Figure 4
Genes (13): ADORA2B, AGR2, AMD1, ANGPT1, ANPEP, AOC2, ATAD2, CCND1, CDH2, FOXN3, LIG3, TCF7, TPI1

Column: mmc12.xlsx-Sheet1-Unnamed_4
Caption: To understand the origin of oncogenesis, enrichment analysis of cancer gene signatures (**Table S11**)  Table S11. Cancer gene signatures, related to Figure 4
Genes (13): AK4, AKT1, ANGPT2, AOC3, APC, AURKA, BMPR1A, COL1A2, GOT2, HIPK2, PTPRC, REV3L, SLC25A5

Column: mmc12.xlsx-Sheet1-Unnamed_5
Caption: To understand the origin of oncogenesis, enrichment analysis of cancer gene signatures (**Table S11**)  Table S11. Cancer gene signatures, related to Figure 4
Genes (13): ALDH1A1, ALDOC, AQP1, ATP5PB, BRCA1, BRIP1, BUB1B, CD34, COL3A1, GLYCTK, PDHA1, SH2B3, SP100

Column: mmc12.xlsx-Sheet1-Unnamed_6
Caption: To understand the origin of oncogenesis, enrichment analysis of cancer gene signatures (**Table S11**)  Table S11. Cancer gene signatures, related to Figure 4
Genes (13): ANG, ANGPTL4, ASCL1, BAG1, CASP8AP2, CCNA2, CDC42, COL5A2, ERCC1, PGAM1, PKLR, PSME4, REL

Column: mmc12.xlsx-Sheet1-Unnamed_7
Caption: To understand the origin of oncogenesis, enrichment analysis of cancer gene signatures (**Table S11**)  Table S11. Cancer gene signatures, related to Figure 4
Genes (12): ANXA1, ASCL2, ATF3, BGN, CBX5, CCN2, CCNB1, MAPK14, MNAT1, PGAM1, PGAM2, RPS6KA6

Column: mmc12.xlsx-Sheet1-Unnamed_8
Caption: To understand the origin of oncogenesis, enrichment analysis of cancer gene signatures (**Table S11**)  Table S11. Cancer gene signatures, related to Figure 4
Genes (12): AMT, ANXA2, AXIN2, BNIP3, C1QB, CCNA2, CD40, DDR2, GOT1, MRE11, TP63, TYMP

Column: mmc12.xlsx-Sheet1-Unnamed_9
Caption: To understand the origin of oncogenesis, enrichment analysis of cancer gene signatures (**Table S11**)  Table S11. Cancer gene signatures, related to Figure 4
Genes (11): AQP5, AZGP1, BNIP3L, CALD1, CCNB2, CDK1, ECM1, EDN1, GTSE1, PGAM2, RFC1

Column: mmc12.xlsx-Sheet1-Unnamed_10
Caption: To understand the origin of oncogenesis, enrichment analysis of cancer gene signatures (**Table S11**)  Table S11. Cancer gene signatures, related to Figure 4
Genes (12): ATF3, BAZ2B, CA9, CAPG, CCND1, CDC20, EFNB2, FAP, GCK, GNMT, PPP2R5C, TDP1

Column: mmc12.xlsx-Sheet1-Unnamed_11
Caption: To understand the origin of oncogenesis, enrichment analysis of cancer gene signatures (**Table S11**)  Table S11. Cancer gene signatures, related to Figure 4
Genes (11): AURKA, BMI1, BPGM, CA12, CCNE1, CYBA, EGR3, FBLN5, PKM, RRM2B, TP73

Column: mmc12.xlsx-Sheet1-Unnamed_12
Caption: To understand the origin of oncogenesis, enrichment analysis of cancer gene signatures (**Table S11**)  Table S11. Cancer gene signatures, related to Figure 4
Genes (12): AXL, BOC, CAV1, CCNE2, CDH11, CNOT4, EPHB4, ERCC8, FBN1, GCAT, HMGB2, PFKM

Column: mmc12.xlsx-Sheet1-Unnamed_13
Caption: To understand the origin of oncogenesis, enrichment analysis of cancer gene signatures (**Table S11**)  Table S11. Cancer gene signatures, related to Figure 4
Genes (12): B2M, C6orf62, CCNG2, CDC25C, CKS1B, DNAJA1, FOXC2, GRHPR, IGFBP2, PC, PTK2B, RFC2

Column: mmc12.xlsx-Sheet1-Unnamed_14
Caption: To understand the origin of oncogenesis, enrichment analysis of cancer gene signatures (**Table S11**)  Table S11. Cancer gene signatures, related to Figure 4
Genes (12): BAX, BMI1, CA2, CDC45, CKS2, DAO, FGF2, FSTL1, KLF6, MKI67, PFKL, POLD1

Column: mmc12.xlsx-Sheet1-Unnamed_15
Caption: To understand the origin of oncogenesis, enrichment analysis of cancer gene signatures (**Table S11**)  Table S11. Cancer gene signatures, related to Figure 4
Genes (12): ALDH7A1, BMP2, CAMK2N1, CDC6, COL1A1, DLD, DUSP1, FGFR1, GSC, NTHL1, PRKD1, UIMC1

Column: mmc12.xlsx-Sheet1-Unnamed_16
Caption: To understand the origin of oncogenesis, enrichment analysis of cancer gene signatures (**Table S11**)  Table S11. Cancer gene signatures, related to Figure 4
Genes (12): ALDOC, AURKA, BRAF, CCL5, CDCA2, COL1A2, EFNA1, GATM, HAS2, TEK, TP53BP1, VEGFD

Column: mmc12.xlsx-Sheet1-Unnamed_17
Caption: To understand the origin of oncogenesis, enrichment analysis of cancer gene signatures (**Table S11**)  Table S11. Cancer gene signatures, related to Figure 4
Genes (12): ALDOB, BHMT, BSG, CCND2, CDCA3, CNOT3, COL3A1, ENO2, FOXC2, IGFBP4, POLB, TK1

Column: mmc12.xlsx-Sheet1-Unnamed_18
Caption: To understand the origin of oncogenesis, enrichment analysis of cancer gene signatures (**Table S11**)  Table S11. Cancer gene signatures, related to Figure 4
Genes (12): CA9, CD200, CDCA8, COL5A1, F3, FBP1, FLT1, MMP1, PCBP4, PSAT1, TOP2A, XRCC1

Column: mmc12.xlsx-Sheet1-Unnamed_19
Caption: To understand the origin of oncogenesis, enrichment analysis of cancer gene signatures (**Table S11**)  Table S11. Cancer gene signatures, related to Figure 4
Genes (12): ALDOA, CCDC88A, CD24, CENPA, COL5A2, DLGAP5, FLT4, FOS, MMP2, SARDH, TFAP4, XAB2

Column: mmc12.xlsx-Sheet1-Unnamed_20
Caption: To understand the origin of oncogenesis, enrichment analysis of cancer gene signatures (**Table S11**)  Table S11. Cancer gene signatures, related to Figure 4
Genes (12): CCND1, CD33, CENPE, COL6A2, CTH, E2F1, FBP2, FN1, MELK, MYL9, NR3C1, POLD3

Column: mmc12.xlsx-Sheet1-Unnamed_21
Caption: To understand the origin of oncogenesis, enrichment analysis of cancer gene signatures (**Table S11**)  Table S11. Cancer gene signatures, related to Figure 4
Genes (12): CCR7, CD38, CHAF1B, CHDH, COL6A3, GAPDH, GINS1, GPLD1, GYS1, NR2F1, RGCC, XRCC5

Column: mmc12.xlsx-Sheet1-Unnamed_22
Caption: To understand the origin of oncogenesis, enrichment analysis of cancer gene signatures (**Table S11**)  Table S11. Cancer gene signatures, related to Figure 4
Genes (12): CD24, CD44, CKAP2L, COL10A1, HIF1A, KIF14, LDHAL6B, NR4A1, PCOLCE, PGAM4, RBL2, RIF1

Column: mmc12.xlsx-Sheet1-Unnamed_23
Caption: To understand the origin of oncogenesis, enrichment analysis of cancer gene signatures (**Table S11**)  Table S11. Cancer gene signatures, related to Figure 4
Genes (12): CD274, CDCA7, CKAP5, COL11A1, DLD, GPI, HK1, ID1, NBN, PALB2, POSTN, RACGAP1

Column: mmc12.xlsx-Sheet1-Unnamed_24
Caption: To understand the origin of oncogenesis, enrichment analysis of cancer gene signatures (**Table S11**)  Table S11. Cancer gene signatures, related to Figure 4
Genes (12): AGXT2, ASPM, CD44, CDK6, CKS1B, COMP, GML, HK2, ITGA5, PFKP, PRRX1, SIRT1

Column: mmc12.xlsx-Sheet1-Unnamed_25
Caption: To understand the origin of oncogenesis, enrichment analysis of cancer gene signatures (**Table S11**)  Table S11. Cancer gene signatures, related to Figure 4
Genes (12): AGXT, BABAM1, CD24, CDCP1, CEBPA, CKS2, CSE1L, HMOX1, ITGAV, POLR2E, PTX3, SLC2A1

Column: mmc12.xlsx-Sheet1-Unnamed_26
Caption: To understand the origin of oncogenesis, enrichment analysis of cancer gene signatures (**Table S11**)  Table S11. Cancer gene signatures, related to Figure 4
Genes (12): CASP2, CDH17, CFTR, CLSPN, CX3CL1, GLDC, IGFBP3, ITGB1, POLR2F, RGS4, SLC2A2, VCAN

Column: mmc12.xlsx-Sheet1-Unnamed_27
Caption: To understand the origin of oncogenesis, enrichment analysis of cancer gene signatures (**Table S11**)  Table S11. Cancer gene signatures, related to Figure 4
Genes (12): ALAS2, CDH2, CDK5RAP3, CHD7, CTSK, DHFR, IGF1, IL6, KDR, POLE2, SLC2A3, SNAI1

Column: mmc12.xlsx-Sheet1-Unnamed_28
Caption: To understand the origin of oncogenesis, enrichment analysis of cancer gene signatures (**Table S11**)  Table S11. Cancer gene signatures, related to Figure 4
Genes (12): APEX1, CCND1, CD74, CEACAM1, CORO1C, DAB2, DLGAP5, DMGDH, ENO1, JUN, LOXL2, SPOCK1

Column: mmc12.xlsx-Sheet1-Unnamed_29
Caption: To understand the origin of oncogenesis, enrichment analysis of cancer gene signatures (**Table S11**)  Table S11. Cancer gene signatures, related to Figure 4
Genes (12): ALAS1, CEACAM5, CXCL2, DDX5, DSCC1, FOXM1, LDHA, MMP14, POLI, SLC2A4, TAGLN, TP63

Column: mmc12.xlsx-Sheet1-Unnamed_30
Caption: To understand the origin of oncogenesis, enrichment analysis of cancer gene signatures (**Table S11**)  Table S11. Cancer gene signatures, related to Figure 4
Genes (12): CDKN1B, CLIC1, DBX1, DTL, EDNRA, FGFR1, LOX, MAOB, NOTCH1, POLA1, SLC2A5, TUBA1A

Column: mmc12.xlsx-Sheet1-Unnamed_31
Caption: To understand the origin of oncogenesis, enrichment analysis of cancer gene signatures (**Table S11**)  Table S11. Cancer gene signatures, related to Figure 4
Genes (12): CNOT2, CRP, DBX2, DCT, ECT2, ENO2, FAP, MAOA, MIF, PDGFA, POLR2C, TWIST1

Column: mmc12.xlsx-Sheet1-Unnamed_32
Caption: To understand the origin of oncogenesis, enrichment analysis of cancer gene signatures (**Table S11**)  Table S11. Cancer gene signatures, related to Figure 4
Genes (12): CCN2, DNMT3A, EXO1, FBN1, HK1, ING4, MPG, MXI1, PDGFRB, PTPRC, SHMT2, VIM

Column: mmc12.xlsx-Sheet1-Unnamed_33
Caption: To understand the origin of oncogenesis, enrichment analysis of cancer gene signatures (**Table S11**)  Table S11. Cancer gene signatures, related to Figure 4
Genes (12): CNOT6, CTNND1, DPP4, ENO3, FEN1, FN1, LHX5, NBN, NFIL3, PGF, SHMT1, WNT5A

Column: mmc12.xlsx-Sheet1-Unnamed_34
Caption: To understand the origin of oncogenesis, enrichment analysis of cancer gene signatures (**Table S11**)  Table S11. Cancer gene signatures, related to Figure 4
Genes (12): ACTA2, CTSB, EBF1, ERCC2, ESR1, GAS2L3, GNAS, HK3, P4HA1, PIK3CA, SDSL, TFDP2

Column: mmc12.xlsx-Sheet1-Unnamed_35
Caption: To understand the origin of oncogenesis, enrichment analysis of cancer gene signatures (**Table S11**)  Table S11. Cancer gene signatures, related to Figure 4
Genes (12): ABL1, BRCA1, CTSK, EEF1A1, GCSH, GINS2, H2AZ1, HK2, NEK11, POLR2I, PTGS2, SERPINE1

Column: mmc12.xlsx-Sheet1-Unnamed_36
Caption: To understand the origin of oncogenesis, enrichment analysis of cancer gene signatures (**Table S11**)  Table S11. Cancer gene signatures, related to Figure 4
Genes (12): CBS, CTSL, EGFR, GTSE1, HMGB2, LDHC, LIG1, PAM, PSMD14, PTK2, SERPINH1, XBP1

Column: mmc12.xlsx-Sheet1-Unnamed_37
Caption: To understand the origin of oncogenesis, enrichment analysis of cancer gene signatures (**Table S11**)  Table S11. Cancer gene signatures, related to Figure 4
Genes (11): ARID3A, CENPA, CTTN, EIF4B, HELLS, HNRNPU, LDHB, PDGFB, ROBO1, RPA3, SRR

Column: mmc12.xlsx-Sheet1-Unnamed_38
Caption: To understand the origin of oncogenesis, enrichment analysis of cancer gene signatures (**Table S11**)  Table S11. Cancer gene signatures, related to Figure 4
Genes (12): COL1A1, CXCL12, EMX1, HIF1A, HJURP, HSD17B4, LDHA, MAD2L2, PDK1, PIPOX, POLD2, SHC1

Column: mmc12.xlsx-Sheet1-Unnamed_39
Caption: To understand the origin of oncogenesis, enrichment analysis of cancer gene signatures (**Table S11**)  Table S11. Cancer gene signatures, related to Figure 4
Genes (12): CCN1, CD40LG, COL4A1, CXCL2, EMX2, GADD45A, HMMR, MPC1, PFKFB3, PHGDH, RAD51C, SRF

Column: mmc12.xlsx-Sheet1-Unnamed_40
Caption: To understand the origin of oncogenesis, enrichment analysis of cancer gene signatures (**Table S11**)  Table S11. Cancer gene signatures, related to Figure 4
Genes (12): COL6A2, CXCL8, ENG, FGF9, GTF2H1, INHBA, KIF11, MPC2, PFKFB4, PSPH, SYF2, TAL1

Column: mmc12.xlsx-Sheet1-Unnamed_41
Caption: To understand the origin of oncogenesis, enrichment analysis of cancer gene signatures (**Table S11**)  Table S11. Cancer gene signatures, related to Figure 4
Genes (11): CRIPTO, CXCR2, EPHB2, FZD3, KIF23, LAMB1, PFKP, PGK2, RAD51AP1, RPA2, VCAN

Column: mmc12.xlsx-Sheet1-Unnamed_42
Caption: To understand the origin of oncogenesis, enrichment analysis of cancer gene signatures (**Table S11**)  Table S11. Cancer gene signatures, related to Figure 4
Genes (11): CCN1, CTSB, ETS2, GTF2H3, KIF2C, LAMC1, PGF, PGK1, PLAGL1, RIPK2, TEK

Column: mmc12.xlsx-Sheet1-Unnamed_43
Caption: To understand the origin of oncogenesis, enrichment analysis of cancer gene signatures (**Table S11**)  Table S11. Cancer gene signatures, related to Figure 4
Genes (11): DAB2, DDR2, DLAT, ETV1, LBR, LGALS1, NUMBL, PGK1, RBBP6, RFC5, VAV2

Column: mmc12.xlsx-Sheet1-Unnamed_44
Caption: To understand the origin of oncogenesis, enrichment analysis of cancer gene signatures (**Table S11**)  Table S11. Cancer gene signatures, related to Figure 4
Genes (11): CDK2, DCK, EBI3, EGF, EVI2A, FANCE, LOX, MCM4, MDH1, PGM1, VEGFA

Column: mmc12.xlsx-Sheet1-Unnamed_45
Caption: To understand the origin of oncogenesis, enrichment analysis of cancer gene signatures (**Table S11**)  Table S11. Cancer gene signatures, related to Figure 4
Genes (11): CDKN1A, EGFR, EZH2, FBLN2, LOXL2, MCM5, PCK1, PLAUR, RAD50, VEGFC, WNT2

Column: mmc12.xlsx-Sheet1-Unnamed_46
Caption: To understand the origin of oncogenesis, enrichment analysis of cancer gene signatures (**Table S11**)  Table S11. Cancer gene signatures, related to Figure 4
Genes (10): EGR1, FABP7, FGF18, FN1, IL2, LUM, MCM6, OGG1, PLOD2, SOX4

Column: mmc12.xlsx-Sheet1-Unnamed_47
Caption: To understand the origin of oncogenesis, enrichment analysis of cancer gene signatures (**Table S11**)  Table S11. Cancer gene signatures, related to Figure 4
Genes (10): CNOT1, EPAS1, FANCL, GAS1, IL23A, LRATD1, MKI67, MMP2, NRP1, PPP1R3C

Column: mmc12.xlsx-Sheet1-Unnamed_48
Caption: To understand the origin of oncogenesis, enrichment analysis of cancer gene signatures (**Table S11**)  Table S11. Cancer gene signatures, related to Figure 4
Genes (10): EPCAM, FBLIM1, HIF1A, MAD2L2, MMP11, NASP, PRMT1, RNASE4, SEMA5A, VEGFA

Column: mmc12.xlsx-Sheet1-Unnamed_49
Caption: To understand the origin of oncogenesis, enrichment analysis of cancer gene signatures (**Table S11**)  Table S11. Cancer gene signatures, related to Figure 4
Genes (10): BCL2L2, ERBB2, FBXO27, HMMR, HNRNPM, NCAPD2, RAMP2, RPA2, SAT1, SEMA5A

Column: mmc12.xlsx-Sheet1-Unnamed_50
Caption: To understand the origin of oncogenesis, enrichment analysis of cancer gene signatures (**Table S11**)  Table S11. Cancer gene signatures, related to Figure 4
Genes (10): CIB1, ERBB3, FERMT1, IL4, NDC80, NDUFB7, PCNA, RAD23B, SLC2A1, TNC

Column: mmc12.xlsx-Sheet1-Unnamed_51
Caption: To understand the origin of oncogenesis, enrichment analysis of cancer gene signatures (**Table S11**)  Table S11. Cancer gene signatures, related to Figure 4
Genes (10): CD86, ESM1, ESR1, FOXA2, ITGAV, NEK2, POLK, RBM38, SLC2A3, YBX1

Column: mmc12.xlsx-Sheet1-Unnamed_52
Caption: To understand the origin of oncogenesis, enrichment analysis of cancer gene signatures (**Table S11**)  Table S11. Cancer gene signatures, related to Figure 4
Genes (10): CCNB1, ESR2, FOXA3, JMJD6, LUM, NUF2, PDGFRB, SMUG1, SPAG4, STAT1

Column: mmc12.xlsx-Sheet1-Unnamed_53
Caption: To understand the origin of oncogenesis, enrichment analysis of cancer gene signatures (**Table S11**)  Table S11. Cancer gene signatures, related to Figure 4
Genes (10): EZH2, FOXG1, HEY1, ID2, MCM3, NUSAP1, PLAU, STC1, TAOK3, WRNIP1

Column: mmc12.xlsx-Sheet1-Unnamed_54
Caption: To understand the origin of oncogenesis, enrichment analysis of cancer gene signatures (**Table S11**)  Table S11. Cancer gene signatures, related to Figure 4
Genes (10): ADGRA2, DOCK7, EZR, GATA1, MCM7, MDM2, PCNA, PRRX1, TGFBI, XRCC3

Column: mmc12.xlsx-Sheet1-Unnamed_55
Caption: To understand the origin of oncogenesis, enrichment analysis of cancer gene signatures (**Table S11**)  Table S11. Cancer gene signatures, related to Figure 4
Genes (10): CNOT6L, F2RL1, GATA2, GREM1, MBD4, MKI67, PNN, POLA1, SLAMF1, TPI1

Column: mmc12.xlsx-Sheet1-Unnamed_56
Caption: To understand the origin of oncogenesis, enrichment analysis of cancer gene signatures (**Table S11**)  Table S11. Cancer gene signatures, related to Figure 4
Genes (10): BRCA2, FGFR1, GATA3, MMP14, POLD3, POLN, PPIC, SRPX2, TNFSF4, VEGFA

Column: mmc12.xlsx-Sheet1-Unnamed_57
Caption: To understand the origin of oncogenesis, enrichment analysis of cancer gene signatures (**Table S11**)  Table S11. Cancer gene signatures, related to Figure 4
Genes (10): FLOT2, GATA4, NT5E, PML, PRIM1, PROS1, RPA1, SOX18, VLDLR, WNT1

Column: mmc12.xlsx-Sheet1-Unnamed_58
Caption: To understand the origin of oncogenesis, enrichment analysis of cancer gene signatures (**Table S11**)  Table S11. Cancer gene signatures, related to Figure 4
Genes (10): CXCR4, FANCI, FLT1, GFAP, ODC1, PARVA, PCNA, PSMA2, PSRC1, TNFSF9

Column: mmc12.xlsx-Sheet1-Unnamed_59
Caption: To understand the origin of oncogenesis, enrichment analysis of cancer gene signatures (**Table S11**)  Table S11. Cancer gene signatures, related to Figure 4
Genes (10): FLT4, GFI1, MED1, MUTYH, PDGFRA, PPFIA4, PSMB4, PTTG1, RNF213, TP53

Column: mmc12.xlsx-Sheet1-Unnamed_60
Caption: To understand the origin of oncogenesis, enrichment analysis of cancer gene signatures (**Table S11**)  Table S11. Cancer gene signatures, related to Figure 4
Genes (10): BHLHE40, E2F8, FN1, GLI1, PLAUR, PMAIP1, RAD21, RFC3, RGS4, SMO

Column: mmc12.xlsx-Sheet1-Unnamed_61
Caption: To understand the origin of oncogenesis, enrichment analysis of cancer gene signatures (**Table S11**)  Table S11. Cancer gene signatures, related to Figure 4
Genes (10): CARM1, CDK7, FOXC2, GPC3, KLF7, PPIC, RAD51AP1, RSPO3, SNAI2, TLR4

Column: mmc12.xlsx-Sheet1-Unnamed_62
Caption: To understand the origin of oncogenesis, enrichment analysis of cancer gene signatures (**Table S11**)  Table S11. Cancer gene signatures, related to Figure 4
Genes (10): CCNH, DTL, FOXM1, GPM6A, HTRA1, MYC, OTULIN, RANGAP1, SPOCK1, STC2

Column: mmc12.xlsx-Sheet1-Unnamed_63
Caption: To understand the origin of oncogenesis, enrichment analysis of cancer gene signatures (**Table S11**)  Table S11. Cancer gene signatures, related to Figure 4
Genes (10): DDB2, E2F7, GLI1, GPSM2, LEF1, RBL1, RFC2, RPS27A, SAP30, TGFBI

Column: mmc12.xlsx-Sheet1-Unnamed_64
Caption: To understand the origin of oncogenesis, enrichment analysis of cancer gene signatures (**Table S11**)  Table S11. Cancer gene signatures, related to Figure 4
Genes (10): ASCL1, CCBE1, CNOT9, CXCL6, GPX2, HGF, P4HA2, REV1, RFC4, THBS2

Column: mmc12.xlsx-Sheet1-Unnamed_65
Caption: To understand the origin of oncogenesis, enrichment analysis of cancer gene signatures (**Table S11**)  Table S11. Cancer gene signatures, related to Figure 4
Genes (9): BMPER, BRIP1, CCNA2, FGF7, HIF1A, RPA2, SDC1, STBD1, THY1

Column: mmc12.xlsx-Sheet1-Unnamed_66
Caption: To understand the origin of oncogenesis, enrichment analysis of cancer gene signatures (**Table S11**)  Table S11. Cancer gene signatures, related to Figure 4
Genes (10): AKAP12, H3-3B, HMGA1, NRARP, OSR1, PLK2, RRM1, SDCBP, TNFAIP6, XPA

Column: mmc12.xlsx-Sheet1-Unnamed_67
Caption: To understand the origin of oncogenesis, enrichment analysis of cancer gene signatures (**Table S11**)  Table S11. Cancer gene signatures, related to Figure 4
Genes (10): CITED2, CNOT12, HACD3, HMGA2, IL18, RRM2, TDG, TIMP1, TNFAIP6, UBE2V2

Column: mmc12.xlsx-Sheet1-Unnamed_68
Caption: To understand the origin of oncogenesis, enrichment analysis of cancer gene signatures (**Table S11**)  Table S11. Cancer gene signatures, related to Figure 4
Genes (10): ADAM12, BRCA2, ENC1, HAPLN1, HPSE, NDRG1, RPS3, SLBP, VCAN, WNT3A

Column: mmc12.xlsx-Sheet1-Unnamed_69
Caption: To understand the origin of oncogenesis, enrichment analysis of cancer gene signatures (**Table S11**)  Table S11. Cancer gene signatures, related to Figure 4
Genes (10): ATM, HEPN1, ID1, MFAP5, SMC4, SPP1, TP53, TUBB3, TXNIP, WNT7A

Column: mmc12.xlsx-Sheet1-Unnamed_70
Caption: To understand the origin of oncogenesis, enrichment analysis of cancer gene signatures (**Table S11**)  Table S11. Cancer gene signatures, related to Figure 4
Genes (10): CCND2, CHEK1, DISC1, HES1, IDO1, ITGBL1, PARP1, PLK4, TACC3, ZNF292

Column: mmc12.xlsx-Sheet1-Unnamed_71
Caption: To understand the origin of oncogenesis, enrichment analysis of cancer gene signatures (**Table S11**)  Table S11. Cancer gene signatures, related to Figure 4
Genes (10): BMP10, HMGA2, HNRNPH1, IGF1R, JMJD6, ORC6, PIK3R1, RPS27A, TIPIN, TP53I3

Column: mmc12.xlsx-Sheet1-Unnamed_72
Caption: To understand the origin of oncogenesis, enrichment analysis of cancer gene signatures (**Table S11**)  Table S11. Cancer gene signatures, related to Figure 4
Genes (10): ANLN, HNRNPL, IGF2BP3, MAFF, NUAK1, POLR2D, STC1, SYK, TMPO, UBC

Column: mmc12.xlsx-Sheet1-Unnamed_73
Caption: To understand the origin of oncogenesis, enrichment analysis of cancer gene signatures (**Table S11**)  Table S11. Cancer gene signatures, related to Figure 4
Genes (10): CAMK2N1, CPAP, FAM162A, FANCD2, HNRNPDL, HOPX, IL13, IL6, JAG2, TOP2A

Column: mmc12.xlsx-Sheet1-Unnamed_74
Caption: To understand the origin of oncogenesis, enrichment analysis of cancer gene signatures (**Table S11**)  Table S11. Cancer gene signatures, related to Figure 4
Genes (9): BCL2, CETN2, ENOPH1, HILPDA, ICAM1, ITGA3, TTK, TXNDC9, XPC

Column: mmc12.xlsx-Sheet1-Unnamed_75
Caption: To understand the origin of oncogenesis, enrichment analysis of cancer gene signatures (**Table S11**)  Table S11. Cancer gene signatures, related to Figure 4
Genes (9): CD44, CNOT8, ERO1A, ID4, IDH1, ITGA5, LRRC17, POLR2K, TUBB4B

Column: mmc12.xlsx-Sheet1-Unnamed_76
Caption: To understand the origin of oncogenesis, enrichment analysis of cancer gene signatures (**Table S11**)  Table S11. Cancer gene signatures, related to Figure 4
Genes (9): ANGPTL4, BABAM2, IFI30, IKZF1, ITGA6, LOXL2, SSRP1, STAT5B, TYMS
